Paper: PMC8615723
Source: Rummagene, which extracts columns of genes from supplementary tables. Genes are given as human symbols even where the study used another organism, and not in the table's order.

Column: cancers-13-05598.nxml--Candidate_Gene
Caption: not being covered. These included deletions of VRK1 and PSMG1 and gain of MECOM (**Table 3**)  Significant focal copy number events in BM, in order of overall frequency. Five features listed at the bottom of the table were only detectable in the comparison data set due to the coverage of the DNA capture usedMCL1MYCCDKN2AMGMTMETEGFRNUP98FAT1ERBB2CCNE1NFKBIACCND1MECOM *Unknown *PSMG1 *VRK1 *
Genes (12): CDKN2A, CCNE1, MCL1, NUP98, FAT1, MYC, NFKBIA, MET, CCND1, MGMT, ERBB2, EGFR
